Gene lists read by software from the paper's tables and supplementary files (Rummagene). Names were converted to human gene symbols, whatever the organism studied; row order is not kept.

Genes (7): GAPDH, ITGA1, ITGA2, ITGA5, ITGAV, ITGB1, ITGB3
Column: 10439_2014_Article_1108.nxml--Gene
Caption: Cells were harvested to measure mRNA levels after **1**  Primer sequences used for real-time qPCRITGA1ITGA2ITGA5ITGAVITGB1ITGB3GAPDH

Paper: PMC4239824
